Paper: PMC9254501 (part 4 of 9)
Gene lists read by software from the paper's tables and supplementary files (Rummagene). Names were converted to human gene symbols, whatever the organism studied; row order is not kept.

Column: mmc5.xlsx-AS_events_s2_vs_s0-Unnamed_1
Caption: Table S5
Genes (1952): KLHL24, SUCO, WNK2, ETV7, NSRP1, PROSER3, ZNF185, SHBG, SOX13, CEP63, BMAL1, TARBP1, PADI1, NIT1, HSD17B6, GPHRB, PLP2, DLEC1, SLC10A7, RHBG, PRPF40B, CENPK, ANKRD17, ITGA7, MPPE1, KIAA1191, MTMR2, NBPF15, KLRC2, FHL2, CLDND1, E2F6, TVP23C-CDRT4, MYEF2, AXIN2, IQCK, PYROXD2, HYAL2, LIPE, MAGIX, PRKAR1A, ELF2, PGAP2, RPS6KA3, THNSL2, GLI4, TMPRSS4, RNF216, INTS4, SIMC1, AGAP4, ACVR2B, MPHOSPH8, CLCN6, NAE1, PXN, PLA2G4D, CHD3, FRS2, ABCB7, CDC42SE1, CC2D2A, ZDHHC17, FRMPD1, G3BP2, SMG7, ANAPC11, PCSK6, MRPL43, RER1, HAX1, TLN2, MMP17, IL4I1, TRIM45, FXYD6-FXYD2, EBF4, KLC1, FOXRED1, FRYL, GGA1, MEMO1, CTSA, GEMIN2, N4BP2, AP2B1, RAPGEFL1, ITPR1, AHDC1, NCOR2, AKT1S1, FAM131B, EEF2K, PLEKHN1, SREBF2, TUBGCP6, NUP214, ZNF618, ITPRID2, SPAG4, TRAPPC13, ZNF493, PKD1L2, AUTS2, RUNDC3A, SHFL, OGFOD2, PFKFB1, SHMT1, CTNND1, CD151, ELK3, PSMA4, SBF2, NDOR1, C8G, PITPNM2, VAPB, CATSPER3, KRT80, DAG1, SCART1, LUC7L, ZNF333, PLEKHB1, SLC25A19, ZCWPW1, MAP3K4, MED24, CRISPLD2, IQCH, CCDC14, TEX22, TMEM87B, FMNL3, TOGARAM2, MAP3K7, FAM156B, RSRP1, ELP2, RFFL, IL16, HACD3, GRINA, MYO1B, NEK5, ANKAR, ELP4, SLC52A2, RCC1, GPC2, ERBIN, RMND5B, SLC35D2, TNS3, PPP1R37, PPARA, OBSCN, MEF2D, CYBC1, PLEKHG4, MAPK8, RTF2, ANKRD36B, PLEKHH2, XPO1, CPLX2, CEP70, KYAT1, USF3, UQCC1, SLC39A11, MBOAT2, ELMOD3, NME3, IVNS1ABP, SLC38A9, ARHGAP27, DPAGT1, UBN2, ZNF628, RNFT1, CENPE, SEC31B, CD72, KIF13A, ZNF778, HEMK1, ENGASE, TINF2, STARD9, GTF2IRD2B, ZNF605, ZNF320, ANKRD10, SMARCA4, FKBP14, TRAPPC6A, STXBP1, ABLIM3, ARHGEF11, MFGE8, PISD, NUDT2, RNF146, SYMPK, DLG4, ACIN1, TOP1MT, TPCN1, EMC9, RUNX1, ANKRD26, BTN3A3, FYN, METTL5, XPO6, SNX11, NPM2, SON, SLC26A4, BECN1, BICD1, TTC1, TMEM176A, MBD1, CDHR3, CCDC157, FAM135A, FNIP1, EOGT, SCLY, TCEA2, ANXA11, ARB2A, SYNRG, IQSEC2, PAX6, ATAD2B, BAZ2B, CPLANE1, RAB11FIP3, PHC2, MYEOV, FAAH2, TPM2, ZNF254, ELOVL1, FAHD2B, DMGDH, ADAMTSL2, AP3S1, ZFAND5, UAP1L1, DEK, MFHAS1, BRPF3, IRF3, MRNIP, PIGT, DENND6A, PFDN5, RELA, ZFAND1, MCMDC2, GBGT1, DHDH, NRDC, U2AF1L4, BOC, ZSCAN32, CCDC68, ANKRD13C, ABHD12, MACC1, ADAMTS19, SLC35F2, USP28, TSNARE1, GFPT2, HMGA1, SLC43A3, ODF2, CMC2, SSBP4, USP40, ARHGAP4, KANK1, DNAL1, BKGD, DNAJB2, MEGF6, NCSTN, UCK1, FBF1, PLCD1, ALDH3B1, CASP3, YAF2, NT5C3A, PATJ, RCAN3, ARAP3, PFAS, CHD6, ABCB4, SEC63, PLK3, METTL25B, PHF14, ENTREP1, BABAM1, CAPN15, DNAJC17, ZFYVE27, LRCH4, ZC3H13, ALKBH5, P4HA2, BTN2A1, P4HB, RTCA, FOXN2, PYCARD, MCTP2, STEAP3, ASAH2B, AP4B1, SEC14L4, FBXL6, FNBP1L, GPR137, IL4R, NCOR1, CKMT1B, SHMT2, TRIQK, PPP4R4, CFAP44, UCK2, STAT2, NLRX1, GSR, IP6K2, ZBP1, ZNF322, CYB561D1, ELAC2, CCDC24, IKBKG, POLM, PARP16, CASP8, GNG5, ACTG1, CCDC142, EEF1D, CDIN1, NAA20, NR4A3, STXBP6, AGPAT3, RHCG, MNMIP1, S100A2, CA5B, MAPKAP1, ASCC2, FBXO44, ST6GALNAC6, OSBP2, CLIC5, STYK1, SPTSSB, MED16, LRRFIP2, CNOT9, GSE1, RSL24D1, ZNF444, DCAF6, IFTAP, RNF185, PGC, THBS3, SLC44A3, TMEM14B, NSUN2, CNTRL, BLOC1S5, PDE1B, AKT2, ITPK1, CCDC17, TXNDC16, RHOA, JPT1, ZBTB17, CSPP1, WDR91, UBTF, ATG9A, SPSB3, SNU13, PLXNA3, ATPSCKMT, RGL3, IL17RC, TDG, S100A13, MYO5B, RPL22L1, PSMC6, DPY19L3, NPIPB5, NDRG4, SDHA, SLC25A23, ZNF41, EIF2A, MMAB, ACAD10, EMID1, ARSA, ADGRG2, TIMMDC1, PLCB4, ATXN1, PCBP3, SS18, GK, PLOD3, COL16A1, SSC4D, CALD1, PLEKHG2, BCAS4, OSBPL7, HEXD, HMGA2, BEST1, IKZF4, ZHX3, OCIAD2, TSPAN14, ENOSF1, RHBDD1, NR1H3, LGALS3BP, MAPK6, NDUFAF6, NRIP1, DUSP22, CEP295, MAMLD1, EML6, NPHP3, EME1, LCN10, MCM8, TBC1D4, PHF7, AGFG2, GLB1, MIA3, UROS, ABLIM2, TMEM175, ADCK5, UBE3A, R3HDM2, PARP8, CFAP69, ADARB1, SLC4A8, TBC1D15, PIMREG, PPM1K, CEACAM21, KIRREL2, ZNF341, PATZ1, IRAK1, INO80B, HNRNPH1, ZNF383, NASP, RALGPS1, HDAC7, MPST, STING1, ZDHHC1, POLR1B, NSMAF, UBE2C, AKAP11, P4HA1, AGAP6, RBM12B, NDUFS8, TTC31, SAXO4, BAHD1, PCK2, BTD, FBP1, ZNF250, CCNL1, ELAVL1, PNPLA7, ZNF736, MPI, MICAL2, MARK3, EMC10, ANK1, MYO9A, TMX3, CMIP, USP21, PTPRZ1, PEA15, ALS2CL, PDLIM2, FAM228B, POU6F1, THNSL1, GPR155, ZMYM5, RALY, HADH, RAB3GAP1, MYO1F, GLS, SPACA6, ARID5A, ARRB1, TC2N, SNX21, LMF2, SHF, STRADA, RBM27, CAB39L, ZNF45, ELOC, ST3GAL3, PLCB1, FBXW5, CLOCK, ULK3, PLXNB2, CSAD, ETFRF1, CAMKV, TRAPPC2L, RTN4, IBTK, DDHD1, RIMS2, KANK2, ZNF783, SLC45A4, DRAM2, AFG1L, SPTBN2, CCDC88A, TULP3, GLB1L, NAPB, BBS9, PRDM11, MIER3, GIPC1, CTSH, GTF2IRD1, USO1, ASB1, R3HDM1, MAPK8IP3, PTAFR, HMBOX1, PRKX, EPN2, EZH2, GABPB2, XRCC3, ZCCHC8, COX6B2, ZNF592, NME7, CCDC66, TCF7L2, BTN3A2, EEIG1, RHPN2, ATG12, CC2D1B, DDX17, SLC16A14, LMLN, BTBD2, ZNF711, STARD3NL, BANP, LIN54, THSD1, GDPD5, RNF19A, HNRNPM, CTBP2, AMT, RFC5, EVA1A, METTL21A, U2AF1, ZDHHC20, BPGM, CIC, PTPN4, EVPL, SH3YL1, BCAP29, UBA52, RLBP1, LASP1, FBLIM1, PELI3, SMC6, GFRA3, ENPP5, ATP2A1, IL1RAP, RAD9B, TDRKH, TCTN2, TMEM44, OTUD5, ZNF559, MECR, SYPL2, B4GALT4, INTS12, OFD1, HPN, TSPYL2, CEP164, CEACAM1, HIVEP1, ZNF559-ZNF177, TRIM28, MACF1, CES2, VPS13D, ZNF562, ZNF346, BUD23, DPP7, ZNF839, NAA16, SCMH1, IKBKB, SLC3A2, PBX4, MTHFD2L, INCA1, BAG4, FMR1, DCLRE1C, MED13L, TMEM191C, IGHMBP2, ABTB1, ZNF527, SQLE, ADAMTSL5, XRRA1, STOX2, CDK5RAP3, NVL, BCLAF1, ANKRD13D, ZNF7, CLN3, SORBS1, ARL1, SFXN2, ERBB2, APBB2, ZNF530, MARF1, CROCC, MAP1LC3B2, EIF3E, ARRDC1, MCOLN3, ABHD14A, JADE2, MAP3K3, TIA1, NUP93, HSD11B1L, METTL27, TTLL3, SUB1, ZNF133, TSPOAP1, CIITA, ATP11A, TMC6, PRR11, GAPVD1, NSMCE2, DONSON, ADAM15, MICAL1, CEP41, PRXL2B, FDXR, CSNK1D, EPSTI1, THAP6, FHIP1A, MAP3K1, ACYP1, TARDBP, PSME3IP1, NMB, CACNB4, FASTK, ZNF74, CFAP73, HINFP, ZSCAN25, LRRC37B, NOS3, PRDM16, RIC8B, CCAR1, CRAMP1, SH2D3A, AURKA, LRWD1, WDFY3, DOCK9, RNF213, IRAK4, FGD5, DDX42, LTK, CCDC18, PARD6G, TSGA10, SEMA4F, IGF2BP3, ZGPAT, NADK, PCMTD2, ATP6V0B, NEDD4L, SLC17A7, AKAP10, PPM1J, YY1AP1, RYK, GCDH, ATP2C2, ACBD4, NAF1, TMEM219, KATNIP, PILRB, RAB24, EFHC1, BCLAF3, TUSC2, WDR41, RABL3, IMMT, TUBD1, PLAG1, TSLIG3A, ZNF707, PYGM, MED12L, TECR, ZNF638, MYO15B, NLRP1, PHF21A, KLRG1, FAM184A, CEP192, DLGAP4, IFNLR1, UMAD1, DGKH, CCDC163, ZACN, NMNAT3, RAD18, EAF2, CANT1, CEP44, DOCK11, CIZ1, CELF1, MANBA, MATR3, TNC, DMXL1, CCNI, CARS1, UBOX5, FBXL13, PDSS1, IRF7, LPP, IFI27L1, DDX46, RSRC2, BBS5, DIAPH1, TBC1D1, ZNF860, CFAP97, ZKSCAN5, KCNG1, RNF13, RAD21L1, BMAL2, BCL11A, TGFB1I1, USP33, ZSCAN5A, PLEKHB2, CDK5RAP2, ZNF17, SLC6A6, DNAH6, HIPK3, FOXK2, MLKL, ZFAT, ATG2A, TMEM45A, PTPN21, PPM1N, PRR13, FAM149A, CRAT, BTNL9, TMBIM1, TMEM52, PYM1, AK9, SMC2, CLMN, GYG2, HSF4, YAP1, ATP1A3, ZDHHC24, PUF60, GLS2, ITGAX, MIGA2, P3H3, CAPN7, PIGO, PLD3, ZNF429, MFAP3L, IL17RA, PABIR3, RNF8, RNF126, ABCB9, TMTC1, WHRN, ZBTB38, RPL23A, CDC42, ULK2, SPIDR, PHPT1, PDPK1, ADSS1, BRD4, PITPNB, C2CD5, KLF7, EML5, PLAGL1, ARFGAP1, DNAH14, SUN1, IRAG1, FKRP, LSM14A, SMC4, CSRNP2, C8orf58, ANXA2, ARHGEF28, FAM227A, TRIM32, WDR73, SCAF11, CCDC150, LRPPRC, B4GALNT1, METTL4, ACACB, CASP4, ACBD5, MAPT, MED15, PPIL6, GOLGB1, ZNF83, BTBD3, NFATC3, ZSWIM8, SH3TC1, SLC37A1, PLEKHA7, GRN, PAM, PPIA, NECAB3, TMEM62, PLA2G6, WASF1, FGD3, AUP1, ST3GAL1, ICA1L, BCAR1, HEXA, NAP1L4, C1QTNF6, NDEL1, CDK10, CCDC74B, SENP3, CATSPER2, KLK8, PIDD1, DNAJB4, CYB5R5, SLC25A17, TPRA1, MEGF8, ROBO3, ZFX, SLCO4A1, DIP2C, ZNF706, RNF123, GGT5, ZNG1E, ACACA, PLA2G12A, EXO5, ARMC10, PCNT, HDAC11, NECAP1, EIF2B1, DNM1L, PRMT5, HRG, LRRC8E, OGDHL, PMS1, MAP3K9, GNAS, LRRC20, NCAM1, TMC8, PRUNE2, ZNF384, RAD17, EMSY, TEAD2, PRPSAP2, TADA2A, TMEM182, GALK2, SBNO1, PTBP2, ZNF496, ESYT3, PXYLP1, SRRT, TMEM229B, TAF1A, IMP4, RTN2, PCSK4, KMT5A, EXOSC9, CASP8AP2, EPN1, SIK1, RBM42, FAM229B, CEP170, SCNN1D, CLHC1, DUS1L, MAST4, SUSD4, SKAP1, FOSB, DHRS3, TIMM9, EZH1, FBXL2, AMPD3, RASGRP3, PLS1, CHCHD6, CEP95, ADAMTS14, PKP4, SSBP2, QTMAN, FASTKD1, NIPA1, CAP1, PPP2R1B, PSMD13, GSTO2, WARS1, KIAA1671, DOCK7, DGLUCY, ZNF551, CCDC93, UBE2E3, ZWINT, TMEM268, SCARB1, MEGF10, LGR6, STEAP2, MAPKAPK5, SPATS2, RNPC3, CCDC120, SEMA7A, RASSF5, TNRC6C, PDE9A, TROAP, ETF1, RNF19B, HSD3B7, REC8, EVA1C, DDX60L, FKBP10, GTSE1, UBAP2L, EXOG, C1QTNF12, SGSH, CEP131, ARFGAP2, ADGRL1, BAIAP2, VPS53, ATF7, ARMH3, CALCOCO1, DNASE1, RAPGEF2, COPZ2, TBL1XR1, MTMR10, FKTN, PTK2, GABARAPL1, SLC29A1, SNF8, CACNA2D4, EPOR, PTGES2, ZEB1, TSPAN31, REV1, MVD, CHID1, CARNS1, RAD9A, ZNF385A, ANKRD36, EIF4G1, PPOX, WASHC2C, PRKCSH, SETD9, KLC2, DPP3, RPL17, CRLS1, ZMYM3, CETN3, DCAF10, VCPKMT, TTC23, SSH2, PANX2, BCL7B, FOXM1, CEP162, CAST, DNAAF4, DCHS1, GATD1, GGA3, ESPN, TNFRSF19, SCGB2B2, FLNC, PSTPIP2, TRPV6, EOLA2, RFX1, IL11RA, IMPA1, TRPC4AP, YPEL4, ICOSLG, UBE2Q2, PUS1, COPZ1, PPP1R12C, RAD51AP1, ANO4, ACOXL, BMP1, SH3BP1, NOXA1, RFESD, PPIP5K1, GPAT2, PARN, TKFC, MOGAT3, ABCD4, PCED1A, MPV17, WDR20, CBY1, LOC102724594, XRN1, NCOA3, ASNS, PLA2G7, ABCG1, MCTP1, FCGRT, ZNF446, AK8, CUZD1, ABHD2, SNAPC5, SLC35D4, TINAGL1, WBP1, WNK1, CTDP1, KIF1A, HAGHL, RAD52, SLC4A7, AANAT, FBXW10B, TFR2, TMEM267, CCDC74A, CCDC30, IL12A, ARL14EPL, WSB1, TMEM14C, USE1, ESRP1, BCL9L, NSUN4, ALKBH2, ITSN1, TEX15, FKBP2, EMP3, WNK4, TRIM16, MPC1, ATXN2, ZSCAN26, GATAD2A, AMN1, ZNF808, FAM219B, LRIG2, AKR1E2, DENND2B, TCEAL1, SULT1A2, NHSL1, ZNF518A, CEP57L1, ZNF189, LMTK1, PPCDC, FBXO9, PCBP4, IRF5, SP100, ABHD12B, PLEK2, SAMD4A, TRPC1, RPS24, B4GALNT3, GALNT6, BRD10, MBTD1, PRRC2C, P2RX6, SAMD13, TMEM106A, EEF1AKMT3, VIPR1, CS, UBE2V2, SORBS2, ATP13A3, TCFL5, CYTH2, ERMAP, CCDC78, CUX1, HM13, GGT1, PHB2, PBRM1, ZNF213, LCA5L, NPC1, TRPT1, TCF25, OCEL1, SORBS3, SNUPN, MIF4GD, PHF1, KIF27, RPS6KC1, SLX9, FBXW7, ABCC1, SUOX, MAPK12, ZSWIM7, COL9A3, PGAP1, SH3PXD2A, ADGRB2, PIGF, TATDN3, TBX18, DNAAF5, LYG1, EPHX2, SEC61A2, STAG2, ARHGAP32, GCOM1, TNK2, ZNF155, ANKMY1, CARF, MR1, MT1X, TOP6BL, PXK, BRMS1, ADAM22, HSD17B4, NUCB2, COL13A1, UFM1, ARIH2, SERF2, SPATA6, GLMP, TRMT2B, CREM, CDK20, NAA60, ASIC1, TLK1, PRKG2, RAB26, UPP1, IGFN1, ZNF385B, SERPINA1, TSACC, PRKCE, TOP3A, ARID4A, DNM1, SEC31A, ZNF772, ARHGAP9, ANKRD54, DSN1, KANSL2, SDCCAG8, CCDC92, HELZ, YPEL5, TBC1D7, CYP4F2, SGO1, MOSPD1, MIB2, SMARCA2, ACTR3B, DRG2, BDH2, ZNRD2, TNRC6A, NBPF14, AMZ2, ANKDD1A, RTKN, LRTOMT, RBKS, NKD2, PRKCZ, GOSR2, TEDC1, ZNF780A, TPGS2, HIP1R, QRICH1, HDAC10, SCN8A, SYNGR4, POT1, PIGX, REPIN1, SYTL1, FAM3A, ZNG1A, ZNG1B, SLC1A3, SELENBP1, MRPL55, CNOT1, NIPSNAP2, AXDND1, PMFBP1, CALB1, TEX264, RWDD4, ZNF483, MLST8, FBXO38, SLC67A1, RPS15, MINDY1, RDH5, UBXN6, SMPDL3A, CEP290, SAT1, ENTR1, GPR107, GOLGA8B, RFNG, PLA2G15, TTC39B, ZNF664, PSMD11, JAML, CENPT, NAT9, FBRSL1, AP1G2, ZNF3, LTO1, SLC66A2, SPNS1, LAMTOR3, ZNF226, NDUFAF7, ZNF627, GLYCTK, HARS2, MRPS28, FAM156A, TMEM117, ZNF619, PACRGL, C3orf18, CDK11A, CD44, DOCK5, TATDN1, ANKLE1, IL15, POFUT2, SLC38A12, CAMK2G, ZNF207, TPP2, PRX, VDR, LEKR1, ZNF821, MAPK11, CLTCL1, ALDH8A1, LGMN, MRPL48, ZNF12, KDM1B, INTU, ZNF653, ERAL1, DHX30, TBC1D5, DRC3, DOCK6, BABAM2, LMAN1L, SBNO2, ZNF552, RGS19, CFAP119, RPS3, MOB3A, HMGCS1, BOK, MDM4, CPXM1, ILF2, CCT7, RACGAP1, IFT52, NDST1, MGA, XPO4, ZNF749, MYH7B, NFATC4, SLC26A11, ATXN2L, THAP9, EXTL3, NDUFAF2, TBC1D32, ADAM8, RIPOR1, DHX35, CLK1, ZNF419, PKD1, PPP1R12A, CIAO3, DNHD1, KIAA0040, PJA2, IGSF9, ANKRD11, ATP7A, MFSD8, TCF3, HCFC1R1, GPCPD1, CCM2, CORO6, KYAT3, DEPDC4, MMP24, SPATS2L, NLRC5, MED20, TMEM161A, RLIG1, CD163L1, DSC2, NTRK1, DPP9, NPAS1, APEX1, GPR161, TMEM116, TRPV4, SMTN, STMP1, CEP250, PCNX3, USP8, COLGALT2, SUGP2, GIGYF2, TMCO4, MAX, RELCH, RNF121, SLC17A9, RABEPK, SLC9B2, ZNF641, BCL2L12, ECHDC2, ALG13, CEACAM19, SPIN1, BFAR, ASXL1, ANGPT2, DUS4L, SLC20A1, ALKBH8, NEIL2, LRRC23, ILF3, TMOD3, MBNL1, NIPA2, UBR7, PPP6R2, SHKBP1, VPS37A, DZIP1L, ZNF121, METAP1, CLK3, DHRS12, SCML1, GAS2L3, ACAP1, ITGB1, CDKL2, IL17RE, EHMT1, TEDC2, TMEM143, THOC5, ZNF273, ZDHHC4, OSBPL8, HMGN2, DZIP3, SLC22A17, AZIN2, OSBPL9, FBXO10, GMPS, DEPDC5, TONSL, FRMD8, ATP5PO, GTPBP1, PER3, MYO15A, RUFY2, ADGRG1, RAB40B, ARNT, NUMA1, RAP1GAP, CBLL1, APEX2, RBPJ, SRR, THOC6, STEAP1B, EPB41L1, CYP4F3, DCAF11, ASAH1, GPR162, ADAMTS17, TNFRSF25, ZFAND2B, SLC68A1, PEAK1, RGS12, MYO5A, ISYNA1, SEMA3F, PAFAH1B2, GEMIN7, DISC1, TBCD, MYO18A, DRC8, FSCN2, TANGO2, GPAA1, DDX47, MST1, TTC39A, ZNF26, ERCC6, UBXN11, AMPD2, FAM81A, SARAF, ZFPM2, ZNF280D, ZNF395, ATP2C1, ANO6, POLR2J3, PPP3CB, ZDHHC11, COL27A1, GSN, PAX2, RRN3, PIGL, TADA3, PSPH, PTK2B, WDR62, UBE2K, B3GNT4, STRIP1, LYPD6B, EIF4A2, MUC1, ZHX1, ST7, APBB3, ARF4, KCTD17, SEC16A, JAG1, TRIM54, HMGN3, TUG1, APOL3, SLC37A3, AAMDC, ADAMTS16, DCBLD2, SPOP, CENPO, PDP2, SCHIP1, ATG4D, CNDP2, FAM186B, SERP2, KAT6A, YPEL3, SPEG, ARMCX5-GPRASP2, OBSL1, KIF12, CCDC191, MAPK1IP1L, NR4A1, MZF1, TMEM259, VWA5B2, CACNA1F, CREBZF, INO80E, SYT7, SERGEF, GUK1, COLEC11, CTTN, EYA3, RPL41, GTF2H2C, HNF1A, MPHOSPH9, DLST, HACE1, FUT8, TLK2, DDX55, COBL, DYSF, PORCN, FAM193B, PAEP, NPHP1, DGKZ, ALS2, HPS4, EFHD2, NFKBID, NYAP1, PEAR1, TBC1D9B, ABL2, CD99L2, RPRD1A, CNTROB, EDA, ARMCX5, ERI3, ZNF141, RPP38, HERC2, STAG1, NT5DC4, SCARF2, CARD8, PRR5L, ZBTB20, MROH8, RABL2A, ZNF138, PRR5, TMEM230, DEDD2, RTBDN, AKNAD1, C2orf42, TTYH3, HNRNPC, RABGEF1, PRSS27, ABHD11, TARS2, CLK4, SPAG5, TTLL13, STAU1, ALOX12B, ZNF708, ACSL3, SCAMP5, STAU2, TREH, ACP1, KSR1, IFT20, RBFOX2, CDK11B, JADE1, RAI14, RAP1GAP2, FRAS1, CCDC43, DMKN, DCUN1D2, NAV3, MRPL9, RPL3, MATCAP1, SPOCD1, SIL1, MBD6, NQO2, LIMS2, TMEM139, GRB10, FIP1L1, SNX17, KLHDC1, IFI27, ING4, DYRK1B, TLE2, MTMR11, SGK2, ARHGEF39, SLMAP, FAXC, NUP98, SH3BP2, NFKBIZ, BCL2L11, BCAS3, DPY30, SLAIN1, NEBL, NTRK2, ZNF512, BIN1, TCEA1, RC3H2, MSTO1, CDKL1, GLT8D1, HYAL3, L1CAM, NDUFS1, CPSF4, ABCC3, AIFM3, RANBP3, IL24, NME6, ASL, TCOF1, COL6A2, SCAPER, TMEM147, ZNF214, HSPD1, ATP6V1B1, ADAM11, PTPRH, PABPC1L, THOC2, SYTL2, NUDT13, CNOT2, HSDL1, TTC29, MAK, DLG1, ZKSCAN3, EI24, RWDD2B, DENND10, FKBP7, SLU7, FBXW10, ANP32B, NAP1L1, LARP1B, NCF1, GULP1, FAHD2A, PHB1, IDUA, SFXN5, RIN1, ATP11C, OSBPL3, FLVCR2, MARK2, MMP20, PRDX5, DRP2, CCP110, TACC3, TPCN2, CDR2, CARMIL3, ZDHHC16, NARS2, POMT2, ZNF566, PAQR6, AKT1, ZNF202, NEK11, EDC3, ZNF140, EIF4E, KRABD4, HMGN1, AFDN, ASB3, IDNK, ERAP2, TSLIG1, NAGK, TCIRG1, B4GALT6, SEMA6C, TPD52L1, UQCRH, KIF9, ZBTB49, BCS1L, MEI1, ZNF266, CHFR, CSF3, GIGYF1, ATRNL1, MRPS25, FAM13B, MUS81, HOXA3, B3GALNT1, ZBTB37, GNPDA1, DRC4, TMBIM6, SYCP2, NOD1, PCGF3, TSPAN9, CCDC126, CCNJ, SLC25A14, KRI1, DNAJC27, CDC25C, GCN1, MOSMO, WDR90, PGPEP1, SCRIB, ARPC4-TTLL3, SAXO2, MIMS1, ZFP30, NAB1, SFI1, SAMD10, FCSK, MRPS6, CHPT1, SYNE3, PICALM, HSH2D, FRMD6, PPP1R13B, PALB2, AP1G1, DSG4, HMGB1, SLC25A36, KMT5C, NCKAP5L, MEIS2, CACNA2D3, GPRASP3, NFAT5, SETD2, ITGB7, PTPN13, GPR153, MPZL1, TIMP1, TRMU, OPTN, CERS4, ZBTB21, MAP2K4
